Gene lists read by software from the paper's tables and supplementary files (Rummagene). Names were converted to human gene symbols, whatever the organism studied; row order is not kept.

Genes (53): AKR1B10, ALDOA, ALDOB, ALDOC, AMY1A, AMY1B, AMY1C, AMY2A, AMY2B, CS, ENO1, ENO2, ENO3, ENPP1, ENPP3, FBP1, FBP2, FH, G6PC1, G6PC2, G6PC3, GBA3, GLYCTK, GPI, GYS1, GYS2, HK1, HK2, HK3, HKDC1, LDHA, LDHB, LDHC, ME1, ME2, ME3, MGAM, MGAM2, OGDH, OGDHL, PDHA1, PDHB, PFKL, PFKM, PFKP, PGM1, PGM2, RGN, SDHA, SDHB, SORD, SPR, UGP2
Column: 18_2025_5886_MOESM2_ESM.xlsx-Table_S2-Table_S2_The_numeric_values_of_genes_proteins_and_metabolites_involved_in_the_metabolic_map_in_the_three_omics

Paper: PMC12575906
